Paper: PMC11627215
Gene lists read by software from the paper's tables and supplementary files (Rummagene). Names were converted to human gene symbols, whatever the organism studied; row order is not kept.

Column: RA-014-D4RA07316A.nxml--Formula
Genes (6): ATP5PF, F2, F3, F5, F7, F8
